Paper: PMC10059592
Source: Rummagene, which extracts columns of genes from supplementary tables. Genes are given as human symbols even where the study used another organism, and not in the table's order.

Column: viruses-15-00645.nxml--Gene
Caption: and 12 innate immune genes, under different genotype compositions, particularly from the IFN pathway (**Table 2**)  The best 12 selected SNVs used in our genome polymorphisms/machine learning complex classifier for COVID-19 prognosisIFIH1DC-SIGNRIRAK4IL10IL10RAPD-L2PD-L1IFNB1JAK2STAT1IFIT1IRF1
Genes (12): CD274 CLEC4M IFIH1 IFIT1 IFNB1 IL10 IL10RA IRAK4 IRF1 JAK2 PDCD1LG2 STAT1
